Paper: PMC7429635
Gene lists read by software from the paper's tables and supplementary files (Rummagene). Names were converted to human gene symbols, whatever the organism studied; row order is not kept.

Column: 13167_2020_Article_217.nxml--Target
Caption: in glucose metabolism, have been tested against tumours in preclinical and clinical trials (Table **1**)  Selected inhibitors of glycolysisPKM2HK23-BromopyruvateLDHAOxamatePDHPDKPFKFB3GLUT1/3
Genes (5): HK2, LDHA, PDP1, PFKFB3, PKM
